Paper: PMC6706312
Source: Rummagene, which extracts columns of genes from supplementary tables. Genes are given as human symbols even where the study used another organism, and not in the table's order.

Column: v1.xml-Table_1-Transcript
Genes (10): MKX, SOX9, SCX, COL1A1, RUNX2, IBSP, COMP, SPP1, ACAN, GAPDH
